Paper: PMC9035157
Gene lists read by software from the paper's tables and supplementary files (Rummagene). Names were converted to human gene symbols, whatever the organism studied; row order is not kept.

Column: 41598_2022_10586_MOESM2_ESM.xlsx-ST1-Unnamed_3
Caption: to have robust association with circulating adiponectin (P < 5 × 10−8, Supplementary Table **S1**)  Supplementary Information 2
Genes (18): RIC8B, CMIP, ADIPOQ, SLC38A8, ARL15, DNAH10, GIMAP7, FAM13A, PDE3A, KIF9, LYPLAL1, CDH13, DALRD3, STAB1, SNX13, IRS1, CLIP1, PEPD

Column: 41598_2022_10586_MOESM2_ESM.xlsx-Sheet1-Nearest_Gene
Caption: to have robust association with circulating adiponectin (P < 5 × 10−8, Supplementary Table **S1**)  Supplementary Information 2
Genes (15): STAB1, RIC8B, SNX13, PEPD, PDE3A, ADIPOQ, KIF9, ARL15, CMIP, CLIP1, DNAH10, LYPLAL1, GIMAP7, FAM13A, IRS1
